Paper: PMC10746608 (part 24 of 37)
Source: Rummagene, which extracts columns of genes from supplementary tables. Genes are given as human symbols even where the study used another organism, and not in the table's order.

Column: 427_2023_709_MOESM4_ESM.xlsx-SOX2_targets_enrichment-Unnamed_242
Caption: goal, we first performed enrichment analyses on the lists of the known targets of **4**  Supplemental data file 4. GO analyses of TFs KLF4, MITF, NR3C1, and SOX2. (XLSX 2673 kb)
Genes (31): ABLIM1, ALDH3B1, APOB, BAMBI, CAPZB, CASP9, CBX2, CBX8, CDK1, CUL1, CUL4B, GAP43, GLB1, HSP90AA1, IGFBP3, IPPK, LRP8, MCFD2, MNAT1, NRP1, PCDH7, PICALM, PRKCSH, PTEN, RBM39, SCN7A, SRC, SRSF6, THBS3, VPS37B, YWHAE

Column: 427_2023_709_MOESM4_ESM.xlsx-SOX2_targets_enrichment-Unnamed_243
Caption: goal, we first performed enrichment analyses on the lists of the known targets of **4**  Supplemental data file 4. GO analyses of TFs KLF4, MITF, NR3C1, and SOX2. (XLSX 2673 kb)
Genes (31): ABLIM2, ADGRV1, APOC2, ARFGAP3, ARSD, ASNS, BOC, CASP7, CNOT8, DHRS7B, DOCK5, EPHB6, FGF18, FOXO3, FYN, HSPA9, MDM2, MOGAT2, PDE4DIP, PFKFB1, PIK3CA, POMT1, PRCP, PTPRZ1, SLC25A27, SOWAHC, SRSF7, TNFAIP3, TXNL1, USP2, YWHAE

Column: 427_2023_709_MOESM4_ESM.xlsx-SOX2_targets_enrichment-Unnamed_244
Caption: goal, we first performed enrichment analyses on the lists of the known targets of **4**  Supplemental data file 4. GO analyses of TFs KLF4, MITF, NR3C1, and SOX2. (XLSX 2673 kb)
Genes (31): ABLIM3, ANAPC1, ARHGEF12, CARM1, CASP3, CPE, CTSA, DNM1, DOCK4, ERBB3, FASLG, HMGA2, IFITM3, KLHDC3, KRABD3, LCN2, MCFD2, MED31, MOGAT1, NCAM1, NCK2, PFKFB4, PTEN, RASGRF2, RPL37A, SEMA4F, SLC3A2, SOD2, SRR, UBE2E1, ZNF530

Column: 427_2023_709_MOESM4_ESM.xlsx-SOX2_targets_enrichment-Unnamed_245
Caption: goal, we first performed enrichment analyses on the lists of the known targets of **4**  Supplemental data file 4. GO analyses of TFs KLF4, MITF, NR3C1, and SOX2. (XLSX 2673 kb)
Genes (31): AP2A1, APP, AWAT2, BAIAP2, BDKRB2, CBX6, COL6A1, DNM2, DOCK8, ERBB4, FOXO1, HSP90AB1, HSPA2, ITGB8, LSP1, MSLN, NCBP1, NTNG2, P4HB, PFKFB3, PIR, PMVK, PVALB, RBBP5, RPL7A, SLC2A8, SLIT3, SRI, SRPRB, THOC1, TPCN2

Column: 427_2023_709_MOESM4_ESM.xlsx-SOX2_targets_enrichment-Unnamed_246
Caption: goal, we first performed enrichment analyses on the lists of the known targets of **4**  Supplemental data file 4. GO analyses of TFs KLF4, MITF, NR3C1, and SOX2. (XLSX 2673 kb)
Genes (31): ABCD3, ACO1, AP4M1, BRCA1, CBX4, CDC42BPA, CDC73, DCX, DOCK7, EIF2S1, EPN2, GTF2F2, HMGB1, ITGAV, ITPR1, KRABD4, LPIN1, MAPK12, MKNK1, MNAT1, PHKG2, PMEPA1, POLR2E, PRF1, SLIT2, SRSF9, TFPI, THEM4, TRPC4, XRCC4, ZNF529

Column: 427_2023_709_MOESM4_ESM.xlsx-SOX2_targets_enrichment-Unnamed_247
Caption: goal, we first performed enrichment analyses on the lists of the known targets of **4**  Supplemental data file 4. GO analyses of TFs KLF4, MITF, NR3C1, and SOX2. (XLSX 2673 kb)
Genes (30): ADAMTS5, BRK1, CAPZB, CLASP1, DCC, DNAJA1, DNM3, DOCK9, ERBB2, FKBP5, FYN, GCLC, GRSF1, HSPA5, IARS1, IFIT1, ITGAV, ITPR2, LRP8, MORC2, MYH9, NKX3-1, NRBP1, PTPN13, SLC25A20, SOCS3, ST8SIA1, TNPO1, WASL, YBX1

Column: 427_2023_709_MOESM4_ESM.xlsx-SOX2_targets_enrichment-Unnamed_248
Caption: goal, we first performed enrichment analyses on the lists of the known targets of **4**  Supplemental data file 4. GO analyses of TFs KLF4, MITF, NR3C1, and SOX2. (XLSX 2673 kb)
Genes (29): AQP3, ARHGEF10L, BCL2L11, CAPZB, CLASP2, CTSL, CYP2J2, EIF5B, EVL, FGFR3, FMNL3, HSP90AA1, IL6, ITGA1, ITPR3, MSLN, OSBPL1A, PELP1, POLR2E, PRKCSH, RBBP7, SAP30, SLC36A4, ST8SIA2, TBC1D1, THBS1, UBE2C, YWHAQ, ZNF552

Column: 427_2023_709_MOESM4_ESM.xlsx-SOX2_targets_enrichment-Unnamed_249
Caption: goal, we first performed enrichment analyses on the lists of the known targets of **4**  Supplemental data file 4. GO analyses of TFs KLF4, MITF, NR3C1, and SOX2. (XLSX 2673 kb)
Genes (29): ACTR2, ARHGEF12, BCL2L1, BLK, CACNG3, CBX2, CDK6, CRKL, CXCL5, CYB5B, FGFR2, GGT5, GNA13, HMMR, LRIG1, MAN1A2, MED30, MTR, MYO1C, MYO5A, RAC2, RPL13A, SCN4A, SLC4A7, SOWAHC, SPAG9, SUMO1, TBC1D2, THOC6

Column: 427_2023_709_MOESM4_ESM.xlsx-SOX2_targets_enrichment-Unnamed_250
Caption: goal, we first performed enrichment analyses on the lists of the known targets of **4**  Supplemental data file 4. GO analyses of TFs KLF4, MITF, NR3C1, and SOX2. (XLSX 2673 kb)
Genes (30): ACTC1, AK5, ASNS, CASP9, CYB5A, EIF2S3, EIF3H, FGF10, GNA14, HSP90AA1, ITGA3, ITGA5, MAF, MAN1A1, MAPK1, MIPEP, MOBP, MUC13, OSBPL7, POLR2J, RAB27B, RASGRF2, RND2, RPS3A, SEMA4A, SUMO2, TIAL1, TRAPPC6A, ZFP90, ZNF430

Column: 427_2023_709_MOESM4_ESM.xlsx-SOX2_targets_enrichment-Unnamed_251
Caption: goal, we first performed enrichment analyses on the lists of the known targets of **4**  Supplemental data file 4. GO analyses of TFs KLF4, MITF, NR3C1, and SOX2. (XLSX 2673 kb)
Genes (30): ACKR3, AK7, CACNG4, CXCL6, DCC, DNM1, DNMT3B, DOCK1, DOCK8, DST, FGFR1, FMNL2, GNA15, HMGA2, IDS, IGF1, MED31, MSH2, MYO10, NDUFA8, PPM1A, PTK2B, RAB4A, RABEP1, RHEB, RND3, RPL7A, RPS6KA3, YWHAG, ZNF551

Column: 427_2023_709_MOESM4_ESM.xlsx-SOX2_targets_enrichment-Unnamed_252
Caption: goal, we first performed enrichment analyses on the lists of the known targets of **4**  Supplemental data file 4. GO analyses of TFs KLF4, MITF, NR3C1, and SOX2. (XLSX 2673 kb)
Genes (30): ACTR2, AIMP1, ALB, AXIN1, CAPZB, CD36, DNM2, DOCK7, FYN, GRIA2, GSK3A, HSPA2, ITGA9, KAT6A, KSR1, MT2A, MTM1, NDUFA7, OSBPL6, PDE11A, PMEPA1, PTPN6, SARS2, SEC61A1, SEMA4D, SMYD2, SNAP25, SPAG9, TBC1D4, VAPB

Column: 427_2023_709_MOESM4_ESM.xlsx-SOX2_targets_enrichment-Unnamed_253
Caption: goal, we first performed enrichment analyses on the lists of the known targets of **4**  Supplemental data file 4. GO analyses of TFs KLF4, MITF, NR3C1, and SOX2. (XLSX 2673 kb)
Genes (30): ABL1, ACAT1, ACBD4, ADAMTS8, ARNT, BRK1, BST1, CDK2, DNAJC6, DNM3, EIF2S1, GNG2, GSK3B, HNRNPA1, HSP90AA1, IL10, ITGA3, KDR, LIMK2, P4HB, PSTPIP1, SEC24B, SEMA4A, SRC, SRSF2, TFDP1, TNFAIP6, VIM, YWHAQ, ZNF550

Column: 427_2023_709_MOESM4_ESM.xlsx-SOX2_targets_enrichment-Unnamed_254
Caption: goal, we first performed enrichment analyses on the lists of the known targets of **4**  Supplemental data file 4. GO analyses of TFs KLF4, MITF, NR3C1, and SOX2. (XLSX 2673 kb)
Genes (30): ADAMTS9, ARHGEF10L, AXIN2, BLM, CASP6, CELF2, EIF3F, FBXL3, GAP43, GCLC, GNG4, GSK3A, LAMA1, MDM2, MED30, MMAB, MYH9, MYO10, NAA30, NRG1, OSBPL5, PDX1, RBMX, SBSPON, SNRPG, TFDP2, TNFSF10, VPS72, WASF1, ZNF548

Column: 427_2023_709_MOESM4_ESM.xlsx-SOX2_targets_enrichment-Unnamed_255
Caption: goal, we first performed enrichment analyses on the lists of the known targets of **4**  Supplemental data file 4. GO analyses of TFs KLF4, MITF, NR3C1, and SOX2. (XLSX 2673 kb)
Genes (29): ACVR2A, ADAMTS6, BCAR1, CALR, CASP3, CXCL8, CYCS, DNASE2, GNA11, IL6, MCF2L, MED31, MID1IP1, MTR, NRG2, PDK4, PIK3CA, PLA2G4A, POLR2J, PTEN, RNASEH2A, RPL37A, SEMA3A, SEMA4D, SFTPB, SRD5A2, TGFBR2, ZNF317, ZNF668

Column: 427_2023_709_MOESM4_ESM.xlsx-SOX2_targets_enrichment-Unnamed_256
Caption: goal, we first performed enrichment analyses on the lists of the known targets of **4**  Supplemental data file 4. GO analyses of TFs KLF4, MITF, NR3C1, and SOX2. (XLSX 2673 kb)
Genes (28): CALM1, CASP4, CCNA2, CDK6, CFC1, COMMD10, CYP51A1, EFHD2, FAM53B, GNA12, KSR2, MBOAT7, NOTCH1, NTN4, PMVK, POLR1D, PTEN, RND2, RPL37A, SEC22A, SH2B3, SLC2A1, SRPRB, SYK, VDR, VPS37A, ZNF547, ZNF559

Column: 427_2023_709_MOESM4_ESM.xlsx-SOX2_targets_enrichment-Unnamed_257
Caption: goal, we first performed enrichment analyses on the lists of the known targets of **4**  Supplemental data file 4. GO analyses of TFs KLF4, MITF, NR3C1, and SOX2. (XLSX 2673 kb)
Genes (28): ANAPC4, ARFGAP3, CBFB, CHMP7, COL6A1, DNMT3A, EIF2S3, EPHA4, FBXL7, GNG8, MAPK12, MDM4, MYBL2, NADK, NCK2, NDUFA3, OSBPL3, PIK3CA, PSIP1, RND3, RPL23A, RPL36A, SFTPD, SLC40A1, VPS37B, WASF2, ZNF514, ZNF667

Column: 427_2023_709_MOESM4_ESM.xlsx-SOX2_targets_enrichment-Unnamed_258
Caption: goal, we first performed enrichment analyses on the lists of the known targets of **4**  Supplemental data file 4. GO analyses of TFs KLF4, MITF, NR3C1, and SOX2. (XLSX 2673 kb)
Genes (27): ACSL1, AGTRAP, ANAPC5, ARFGAP3, ARL4C, CAPZB, CASP9, CAV1, CRMP1, DCX, DLX5, FOXL2, GCLM, HSP90AA1, LBR, MAPK1, NDUFA2, NFASC, PCSK2, POLR3GL, RHEB, SEC22C, SH2B2, SNRPA1, TNFAIP2, TRAF4, ZNF546

Column: 427_2023_709_MOESM4_ESM.xlsx-SOX2_targets_enrichment-Unnamed_259
Caption: goal, we first performed enrichment analyses on the lists of the known targets of **4**  Supplemental data file 4. GO analyses of TFs KLF4, MITF, NR3C1, and SOX2. (XLSX 2673 kb)
Genes (27): ALB, DCTN6, DNAJC8, DNM1, EPHX2, FYN, GAB2, GPAA1, IFNG, IL1R1, KLF5, MACROH2A1, MAPKAPK5, MAX, MBOAT2, MYH9, NFE2L2, PPM1A, RAD23A, RPL7A, SEMA3E, TNFAIP3, UROS, WASF3, YWHAG, YWHAQ, ZNF665

Column: 427_2023_709_MOESM4_ESM.xlsx-SOX2_targets_enrichment-Unnamed_260
Caption: goal, we first performed enrichment analyses on the lists of the known targets of **4**  Supplemental data file 4. GO analyses of TFs KLF4, MITF, NR3C1, and SOX2. (XLSX 2673 kb)
Genes (27): ACTN1, CDK2, CNKSR2, COX20, CXCL1, DESI2, DLX6, DNM2, EVL, GFPT2, GTF2A1, LEP, MOGAT2, NRG3, NTN1, NTRK2, NUP62, PLEKHG3, RAB1A, RPL23A, RTN4RL2, SH2B3, SRSF4, SYNJ2, TRAF6, VPS72, ZNF302

Column: 427_2023_709_MOESM4_ESM.xlsx-SOX2_targets_enrichment-Unnamed_261
Caption: goal, we first performed enrichment analyses on the lists of the known targets of **4**  Supplemental data file 4. GO analyses of TFs KLF4, MITF, NR3C1, and SOX2. (XLSX 2673 kb)
Genes (28): ABLIM1, ACTR2, ANK2, ARFGAP3, BMX, CANX, CARM1, EPN2, GOT2, GTF3C3, INSM1, KMT2C, MCF2L, MDM2, MRPS11, MYO18A, PIK3CA, PTPN18, SCN4A, SEC23A, SH2B2, SQOR, TNFRSF18, TRAF5, UROC1, YWHAE, ZNF436, ZNF664

Column: 427_2023_709_MOESM4_ESM.xlsx-SOX2_targets_enrichment-Unnamed_262
Caption: goal, we first performed enrichment analyses on the lists of the known targets of **4**  Supplemental data file 4. GO analyses of TFs KLF4, MITF, NR3C1, and SOX2. (XLSX 2673 kb)
Genes (27): ABLIM2, B3GALT4, BIRC5, CETN2, CYCS, DCTN2, DNM3, EFHD2, EPHB6, GALNT3, GSK3B, GTF3C4, ITGA5, KARS1, KIT, KRAS, LAMC1, LRRFIP1, NOTCH4, PLEKHG4, RANGAP1, RPL13A, SEC24D, SH2B1, SKIL, TECRL, ZNF799

Column: 427_2023_709_MOESM4_ESM.xlsx-SOX2_targets_enrichment-Unnamed_263
Caption: goal, we first performed enrichment analyses on the lists of the known targets of **4**  Supplemental data file 4. GO analyses of TFs KLF4, MITF, NR3C1, and SOX2. (XLSX 2673 kb)
Genes (28): ABLIM3, AHCYL1, ARHGEF10, ASNS, BCL2L14, CCN1, CD46, DGAT2L6, DOCK1, GFI1, GSK3A, HSP90AA1, INSM1, KMT2B, LAMB3, MET, MOGAT1, NCK2, NINJ1, PIK3C3, PLA2G4A, PPIL2, RAD23B, SMARCD3, SRC, SRPRB, SRSF6, TBC1D1

Column: 427_2023_709_MOESM4_ESM.xlsx-SOX2_targets_enrichment-Unnamed_264
Caption: goal, we first performed enrichment analyses on the lists of the known targets of **4**  Supplemental data file 4. GO analyses of TFs KLF4, MITF, NR3C1, and SOX2. (XLSX 2673 kb)
Genes (27): ANGPT1, CAMK2B, CCN4, CCNC, CRLS1, CTSZ, CUL1, DNAJC3, DYNC1I2, EGF, ERBB2, GOSR2, HDAC1, HSP90AA1, HSP90AB1, ITGA5, ITGA9, LBR, LPGAT1, MALL, MDM4, SRSF7, SYNJ2, TBC1D2, TBP, VEZF1, ZKSCAN1

Column: 427_2023_709_MOESM4_ESM.xlsx-SOX2_targets_enrichment-Unnamed_265
Caption: goal, we first performed enrichment analyses on the lists of the known targets of **4**  Supplemental data file 4. GO analyses of TFs KLF4, MITF, NR3C1, and SOX2. (XLSX 2673 kb)
Genes (26): AHCY, ANAPC1, B3GALT5, CDK8, CERK, CXCL8, DAD1, DENND3, EGF, FOXO3, GCLM, HDAC2, HEBP1, MAPK1, MT1H, NCBP1, NTRK3, OTUD7A, PLEKHG1, PLXNA4, PPP1R12B, RPS3A, SOX2, SRSF1, TRAPPC6A, YWHAG

Column: 427_2023_709_MOESM4_ESM.xlsx-SOX2_targets_enrichment-Unnamed_266
Caption: goal, we first performed enrichment analyses on the lists of the known targets of **4**  Supplemental data file 4. GO analyses of TFs KLF4, MITF, NR3C1, and SOX2. (XLSX 2673 kb)
Genes (27): AMACR, ARHGEF12, BAIAP2, CAMK2D, CHD9, ECI2, GGCT, GM2A, H2AZ1, KRABD3, LAMA2, LRP2, MRPS10, NFE2L2, PCDH7, PLEKHG3, PPP1R15A, PVALB, RABEP1, RAMP3, RIN3, RPL36A, RPS14, SCN7A, TNFRSF1B, TRAF6, ZNF300

Column: 427_2023_709_MOESM4_ESM.xlsx-SOX2_targets_enrichment-Unnamed_267
Caption: goal, we first performed enrichment analyses on the lists of the known targets of **4**  Supplemental data file 4. GO analyses of TFs KLF4, MITF, NR3C1, and SOX2. (XLSX 2673 kb)
Genes (26): ACTR2, AGPAT3, ALB, ATP2B4, BIRC5, CDK8, COX20, COX4I1, DERL1, DST, FOXO1, FYN, MAPK12, ME1, NUDT1, OTUD7B, PDPK1, RAD23B, RALB, RPS6KA3, SRC, SRSF9, TAGLN2, TBC1D4, U2AF1, ZNF420

Column: 427_2023_709_MOESM4_ESM.xlsx-SOX2_targets_enrichment-Unnamed_268
Caption: goal, we first performed enrichment analyses on the lists of the known targets of **4**  Supplemental data file 4. GO analyses of TFs KLF4, MITF, NR3C1, and SOX2. (XLSX 2673 kb)
Genes (27): ATP6AP1, CABIN1, CABLES1, CCNA2, CCNC, CXXC1, DNAJC6, FKBP5, G6PC2, H2AX, KRABD4, LAMA1, LAMA2, NCAM1, NCK2, NOXO1, PCSK9, PLEKHG4, RAB21, REST, RPS17, ST6GALNAC3, TBXAS1, TRIB2, U2AF2, YWHAE, ZNF662

Column: 427_2023_709_MOESM4_ESM.xlsx-SOX2_targets_enrichment-Unnamed_269
Caption: goal, we first performed enrichment analyses on the lists of the known targets of **4**  Supplemental data file 4. GO analyses of TFs KLF4, MITF, NR3C1, and SOX2. (XLSX 2673 kb)
Genes (27): ARHGEF10, ATP2B1, BDKRB2, BRCA1, C1D, CYTH3, EIF4H, GSK3B, HDAC1, LRP5, MAP2K6, NUDT3, P4HA2, PDPK1, PI4KA, PIK3R3, PPM1A, PRKX, RPL13A, RPL7A, RPS6KA5, SEC22A, SEMA3A, SLIT3, SOCS3, TEC, ZNF552

Column: 427_2023_709_MOESM4_ESM.xlsx-SOX2_targets_enrichment-Unnamed_270
Caption: goal, we first performed enrichment analyses on the lists of the known targets of **4**  Supplemental data file 4. GO analyses of TFs KLF4, MITF, NR3C1, and SOX2. (XLSX 2673 kb)
Genes (27): AOX1, ARHGEF17, BCL2L11, BLK, BRPF3, CYTH2, DHCR7, FLCN, GNAI1, GSK3A, HSP90AA1, IDE, IFNG, IL2RG, LAMA1, MERTK, MYH9, NTN4, NUDT4, P4HA3, PIK3R2, POLR2E, RPS19, SEC22C, SLIT2, SPRY2, VPS37A

Column: 427_2023_709_MOESM4_ESM.xlsx-SOX2_targets_enrichment-Unnamed_271
Caption: goal, we first performed enrichment analyses on the lists of the known targets of **4**  Supplemental data file 4. GO analyses of TFs KLF4, MITF, NR3C1, and SOX2. (XLSX 2673 kb)
Genes (27): ADAMTS6, CAPZB, CLASP1, CXXC5, CYTH4, DEGS2, DNASE2, GNAI2, HNRNPA1, HSP90AB1, LAMA4, MED30, MMRN1, PIK3R1, PLEKHG1, PLEKHG6, PPP3CA, PTPN6, RPL36A, RPS3A, RPS6KA2, SGPP2, ST6GALNAC6, STS, TBXAS1, TNFRSF10B, ZNF430

Column: 427_2023_709_MOESM4_ESM.xlsx-SOX2_targets_enrichment-Unnamed_272
Caption: goal, we first performed enrichment analyses on the lists of the known targets of **4**  Supplemental data file 4. GO analyses of TFs KLF4, MITF, NR3C1, and SOX2. (XLSX 2673 kb)
Genes (27): ACTR1A, ALB, ARAP2, ARHGEF12, BSG, CABLES2, CLASP2, CRMP1, CXCL8, CXXC4, DAD1, ESRRG, HDAC4, LAMA3, MAGOH, MOBP, OS9, OSBPL1A, PTGIS, SEC22A, SIN3B, SNX4, SPRY1, VPS37B, VPS51, ZNF551, ZNF621

Column: 427_2023_709_MOESM4_ESM.xlsx-SOX2_targets_enrichment-Unnamed_273
Caption: goal, we first performed enrichment analyses on the lists of the known targets of **4**  Supplemental data file 4. GO analyses of TFs KLF4, MITF, NR3C1, and SOX2. (XLSX 2673 kb)
Genes (27): ARHGEF19, AXIN2, BCAR1, BECN1, CD2, CHD9, CHMP7, CHORDC1, CSPG5, DAG1, DST, FANCC, GNG10, GRIA2, LCK, LEF1, MED31, MGAT5, NUP62, PARD6B, POLR2J, RAB5A, RANGAP1, SEMA3E, SEMA4A, UIMC1, VPS53

Column: 427_2023_709_MOESM4_ESM.xlsx-SOX2_targets_enrichment-Unnamed_274
Caption: goal, we first performed enrichment analyses on the lists of the known targets of **4**  Supplemental data file 4. GO analyses of TFs KLF4, MITF, NR3C1, and SOX2. (XLSX 2673 kb)
Genes (27): ACAD11, ACO1, ARAP3, ARL13B, ATP6AP1, CA9, CKAP4, COX4I1, DNAJC3, FBXO32, FCHO2, GPC1, HMGCR, INPP5F, LRP5, MUC13, MYO10, PIKFYVE, PTPN2, RAB1A, RP2, SEC22C, SLC25A1, SMYD2, SOX9, SSB, ZNF550

Column: 427_2023_709_MOESM4_ESM.xlsx-SOX2_targets_enrichment-Unnamed_275
Caption: goal, we first performed enrichment analyses on the lists of the known targets of **4**  Supplemental data file 4. GO analyses of TFs KLF4, MITF, NR3C1, and SOX2. (XLSX 2673 kb)
Genes (27): ABL1, ACO2, ARHGEF18, ARSA, BLM, CABIN1, CDK9, CTSH, DCTN6, DDAH2, EPHB2, ETV5, GPC5, HIF1AN, IL2RG, MAP2, NTN1, PDPK1, PIK3CA, PTPN3, PTPRZ1, RPL23A, SEC23A, SEMA4D, TNFAIP8, VPS52, WEE1

Column: 427_2023_709_MOESM4_ESM.xlsx-SOX2_targets_enrichment-Unnamed_276
Caption: goal, we first performed enrichment analyses on the lists of the known targets of **4**  Supplemental data file 4. GO analyses of TFs KLF4, MITF, NR3C1, and SOX2. (XLSX 2673 kb)
Genes (26): ABLIM1, ALAS1, ARHGEF17, ATP7A, CDK8, CTSD, DHCR7, DLL1, ENTPD1, GPC4, HDAC2, HLTF, LCK, LIMK2, MVB12B, PDE10A, PPP2R5A, RAB1A, RBL2, RNASEH2A, RPL7A, RPS11, SH3BP1, TBX5, TRAF6, ZNF548

Column: 427_2023_709_MOESM4_ESM.xlsx-SOX2_targets_enrichment-Unnamed_277
Caption: goal, we first performed enrichment analyses on the lists of the known targets of **4**  Supplemental data file 4. GO analyses of TFs KLF4, MITF, NR3C1, and SOX2. (XLSX 2673 kb)
Genes (26): ABLIM2, ALAS1, ARAP1, CHD9, CLEC1B, CTDSP2, DLL4, ENTPD3, EPHB1, EPS15, FLCN, IGF2BP1, IRF1, LMCD1, MAN1C1, NOTCH1, P2RX3, PLEKHG6, RGCC, RPL23A, SEC23A, TGFBR3, TNRC6C, UHRF2, ZBED2, ZNF668

Column: 427_2023_709_MOESM4_ESM.xlsx-SOX2_targets_enrichment-Unnamed_278
Caption: goal, we first performed enrichment analyses on the lists of the known targets of **4**  Supplemental data file 4. GO analyses of TFs KLF4, MITF, NR3C1, and SOX2. (XLSX 2673 kb)
Genes (26): ABLIM3, ADPGK, ALDH1A3, ARAP2, CAPZB, CBFB, CCL2, CCT3, CDK6, CDR2, DCTN2, GNA13, GPC6, HDAC1, KDM6B, MAPK12, MUSK, MVB12A, P2RX2, POLR3A, PPP2R5C, PRKCSH, RPL37A, RPS10, TRAF5, ZNF547

Column: 427_2023_709_MOESM4_ESM.xlsx-SOX2_targets_enrichment-Unnamed_279
Caption: goal, we first performed enrichment analyses on the lists of the known targets of **4**  Supplemental data file 4. GO analyses of TFs KLF4, MITF, NR3C1, and SOX2. (XLSX 2673 kb)
Genes (26): AKT1S1, ARFGAP3, ARHGEF19, ARL4A, CNOT7, COX4I1, CXXC1, DLX5, EPHB4, ERBB2, FHL2, GPX2, IRF7, MAPK9, NCOA1, NFASC, NPM1, POLR3B, PTPN6, REPS1, SIN3B, SLITRK5, SRC, STAT5A, TALDO1, ZNF667

Column: 427_2023_709_MOESM4_ESM.xlsx-SOX2_targets_enrichment-Unnamed_280
Caption: goal, we first performed enrichment analyses on the lists of the known targets of **4**  Supplemental data file 4. GO analyses of TFs KLF4, MITF, NR3C1, and SOX2. (XLSX 2673 kb)
Genes (25): AMD1, ARAP3, ASRGL1, ATP6V1B2, BCL6, BIRC5, E2F3, FOXK2, GNG2, GOSR2, HSP90AA1, MAPK1, MAX, MIB2, NUP62, PTEN, RANGAP1, SBSPON, SEC24B, TP63, VCAN, VPS45, XBP1, ZNF546, ZNF616

Column: 427_2023_709_MOESM4_ESM.xlsx-SOX2_targets_enrichment-Unnamed_281
Caption: goal, we first performed enrichment analyses on the lists of the known targets of **4**  Supplemental data file 4. GO analyses of TFs KLF4, MITF, NR3C1, and SOX2. (XLSX 2673 kb)
Genes (25): ABCC1, ACOXL, AP2B1, APIP, ARHGEF18, CA9, CDK5, CKAP4, CYP39A1, DENND3, DLX6, DOCK2, EGF, EPHB3, FYN, NOD1, PKM, POLR3E, SCN7A, SFTPB, TEK, WNT11, XCL1, YES1, ZNF665

Column: 427_2023_709_MOESM4_ESM.xlsx-SOX2_targets_enrichment-Unnamed_282
Caption: goal, we first performed enrichment analyses on the lists of the known targets of **4**  Supplemental data file 4. GO analyses of TFs KLF4, MITF, NR3C1, and SOX2. (XLSX 2673 kb)
Genes (25): BCAR1, CCL1, CNOT9, FHL2, FYN, GALNT2, GM2A, GNG4, GPX1, HIF1AN, KMT2C, LCP1, LRP2, NCOA2, NOD2, PPA2, PPP2R5A, PTPRN2, RHEB, SCN1A, SENP1, SLC25A4, TFDP1, VEGFA, ZNF302

Column: 427_2023_709_MOESM4_ESM.xlsx-SOX2_targets_enrichment-Unnamed_283
Caption: goal, we first performed enrichment analyses on the lists of the known targets of **4**  Supplemental data file 4. GO analyses of TFs KLF4, MITF, NR3C1, and SOX2. (XLSX 2673 kb)
Genes (24): AGPAT3, APOBEC3G, ARAP1, ARHGAP10, ATP6V1B1, ATP7A, CDK2, CDON, EIF3H, GALNT1, GAPDH, GNA11, GPX3, MIB1, MRPS27, NCAM1, NOTCH4, PIK3CD, SIN3B, SOAT1, TFDP2, THSD1, WHAMM, ZNF664

Column: 427_2023_709_MOESM4_ESM.xlsx-SOX2_targets_enrichment-Unnamed_284
Caption: goal, we first performed enrichment analyses on the lists of the known targets of **4**  Supplemental data file 4. GO analyses of TFs KLF4, MITF, NR3C1, and SOX2. (XLSX 2673 kb)
Genes (23): ACP6, CLEC1B, CNOT3, EED, ELF3, EPHA4, ERBB2, FKBP1A, FTCD, HIP1R, HNRNPA1, IFI44, KMT2B, LTF, MRPS24, PIK3CA, PPP2R5C, RAB21, SKIL, SLIT3, TRIB3, TTL, ZNF613

Column: 427_2023_709_MOESM4_ESM.xlsx-SOX2_targets_enrichment-Unnamed_285
Caption: goal, we first performed enrichment analyses on the lists of the known targets of **4**  Supplemental data file 4. GO analyses of TFs KLF4, MITF, NR3C1, and SOX2. (XLSX 2673 kb)
Genes (24): ALAD, ARFGAP3, BCL2L14, CUL1, CYTH3, EPHA7, GCDH, GFOD1, GNA12, GPX7, HDAC2, KDM6B, KITLG, MDM2, MRPS22, NPC2, PAPPA2, POLR3G, RAB27B, SH2B3, SLIT2, SUMO2, THSD4, TPD52L1

Column: 427_2023_709_MOESM4_ESM.xlsx-SOX2_targets_enrichment-Unnamed_286
Caption: goal, we first performed enrichment analyses on the lists of the known targets of **4**  Supplemental data file 4. GO analyses of TFs KLF4, MITF, NR3C1, and SOX2. (XLSX 2673 kb)
Genes (24): CEBPD, CLASP1, CYTH2, DNMT3L, EBF1, EIF3F, FOXO3, GNG8, GPX2, H2BC15, HAND2, HDAC7, LBR, LCK, MRPS23, MYO1E, NMI, RANGAP1, RPL13A, SDC4, SH2B2, XK, ZKSCAN1, ZNF416

Column: 427_2023_709_MOESM4_ESM.xlsx-SOX2_targets_enrichment-Unnamed_287
Caption: goal, we first performed enrichment analyses on the lists of the known targets of **4**  Supplemental data file 4. GO analyses of TFs KLF4, MITF, NR3C1, and SOX2. (XLSX 2673 kb)
Genes (24): ABCC3, BCL2A1, BIRC5, CDK1, CKAP4, CLASP2, CYTH4, GM2A, GTF2A1, HSP90AA1, KRABD3, KRT7, MAPK1, PEX11A, PLPP3, PLXNA4, RAB21, RPS3A, SFTPD, SH2B1, STAM, TCEA1, TNRC6A, VPS45

Column: 427_2023_709_MOESM4_ESM.xlsx-SOX2_targets_enrichment-Unnamed_288
Caption: goal, we first performed enrichment analyses on the lists of the known targets of **4**  Supplemental data file 4. GO analyses of TFs KLF4, MITF, NR3C1, and SOX2. (XLSX 2673 kb)
Genes (24): ABCC1, ANK2, ANO8, CHI3L1, DNAJC3, E2F3, EIF3B, FOLR2, FOXO1, GADD45G, GPX2, H2BC14, HDAC1, KLB, MDM4, ME1, MYH9, NTRK2, RAB20, SDC3, SEMA4A, SENP1, VPS51, ZNF300

Column: 427_2023_709_MOESM4_ESM.xlsx-SOX2_targets_enrichment-Unnamed_289
Caption: goal, we first performed enrichment analyses on the lists of the known targets of **4**  Supplemental data file 4. GO analyses of TFs KLF4, MITF, NR3C1, and SOX2. (XLSX 2673 kb)
Genes (24): ABCC1, ARHGAP10, CCNA2, COMMD3, DNMT3B, DPAGT1, EI24, EVL, GPX1, H2BC17, HNF1B, ID2, KRABD4, LINGO1, MYH9, MYO10, PIK3R3, RAB25, SEC24D, TNRC6B, VHL, VPS53, ZNF420, ZNF777

Column: 427_2023_709_MOESM4_ESM.xlsx-SOX2_targets_enrichment-Unnamed_290
Caption: goal, we first performed enrichment analyses on the lists of the known targets of **4**  Supplemental data file 4. GO analyses of TFs KLF4, MITF, NR3C1, and SOX2. (XLSX 2673 kb)
Genes (24): ACP5, ANK3, BET1, COMMD7, DNAJC2, EGFL7, EIF4A2, FCHO2, FUBP1, GPX3, H2BC11, IRF9, LEF1, PIK3C3, PIK3CA, PIK3R2, PPP1R14A, RBBP5, SEMA4D, SH3GL3, SOCS3, TCF7L2, ZNF655, ZNF662

Column: 427_2023_709_MOESM4_ESM.xlsx-SOX2_targets_enrichment-Unnamed_291
Caption: goal, we first performed enrichment analyses on the lists of the known targets of **4**  Supplemental data file 4. GO analyses of TFs KLF4, MITF, NR3C1, and SOX2. (XLSX 2673 kb)
Genes (23): BCL2L11, CAMK2B, CD27, CERS6, EED, EIF4A1, GFOD1, IMPACT, KRT9, LIMK2, MAP2K6, MNAT1, MRPS6, NTRK3, PIK3R1, PPP1R12B, RAB24, SLC3A2, SRC, TCF7L1, TTF2, UGT2A3, VPS52

Column: 427_2023_709_MOESM4_ESM.xlsx-SOX2_targets_enrichment-Unnamed_292
Caption: goal, we first performed enrichment analyses on the lists of the known targets of **4**  Supplemental data file 4. GO analyses of TFs KLF4, MITF, NR3C1, and SOX2. (XLSX 2673 kb)
Genes (23): BRIP1, BRPF3, CCNH, CNOT8, COMMD4, CYP51A1, DOCK2, EEF2KMT, GOSR2, GPX1, GPX7, ID3, LAMB3, LCK, MALT1, ME3, MED30, MVB12B, NR3C1, PCDH7, PRPS1, RUNX1, TFDP1

Column: 427_2023_709_MOESM4_ESM.xlsx-SOX2_targets_enrichment-Unnamed_293
Caption: goal, we first performed enrichment analyses on the lists of the known targets of **4**  Supplemental data file 4. GO analyses of TFs KLF4, MITF, NR3C1, and SOX2. (XLSX 2673 kb)
Genes (23): BIRC5, CCNC, CCND3, COL15A1, DNAJC7, DOCK1, EGF, FEM1C, H2BC13, HSPD1, MAN1C1, MOBP, NEU4, PEMT, PGLS, PTGIS, RNF144A, RPL13A, RPL23A, TIAM1, TNFRSF10B, TXNL1, ZNF530

Column: 427_2023_709_MOESM4_ESM.xlsx-SOX2_targets_enrichment-Unnamed_294
Caption: goal, we first performed enrichment analyses on the lists of the known targets of **4**  Supplemental data file 4. GO analyses of TFs KLF4, MITF, NR3C1, and SOX2. (XLSX 2673 kb)
Genes (23): CCAR1, CCND1, DCAF10, ESRRG, GGPS1, GRB2, GZMB, H2BC12, IFI16, ITGB3BP, KCNQ2, MAPK12, MED31, MVB12A, MYH9, NR5A2, PPCS, RPS3A, SEC23A, TFDP2, TXNRD1, UPP1, ZNF770

Column: 427_2023_709_MOESM4_ESM.xlsx-SOX2_targets_enrichment-Unnamed_295
Caption: goal, we first performed enrichment analyses on the lists of the known targets of **4**  Supplemental data file 4. GO analyses of TFs KLF4, MITF, NR3C1, and SOX2. (XLSX 2673 kb)
Genes (23): APOBEC3B, ARSJ, BAIAP2, BANF1, CAMK2D, CTDSP2, CXXC1, DNAJC3, EPHA1, EVL, FANCC, GAN, GPX4, LAMB4, LBR, MKNK1, NFASC, PPP1R13B, RBBP7, REPS1, RPS14, SMYD2, SRC

Column: 427_2023_709_MOESM4_ESM.xlsx-SOX2_targets_enrichment-Unnamed_296
Caption: goal, we first performed enrichment analyses on the lists of the known targets of **4**  Supplemental data file 4. GO analyses of TFs KLF4, MITF, NR3C1, and SOX2. (XLSX 2673 kb)
Genes (22): ABL1, B4GALNT1, CANX, CAPN1, CCNA2, CLIC3, COX4I1, DCAF11, ERBB2, FBXO32, IDH3A, MAPK10, MOSPD2, MVK, MYO19, PFN1, PIK3C3, PLA2G4E, RPL36A, RPL37A, RPS17, SEC24B

Column: 427_2023_709_MOESM4_ESM.xlsx-SOX2_targets_enrichment-Unnamed_297
Caption: goal, we first performed enrichment analyses on the lists of the known targets of **4**  Supplemental data file 4. GO analyses of TFs KLF4, MITF, NR3C1, and SOX2. (XLSX 2673 kb)
Genes (22): ADD1, ADD3, ADSL, AKT1S1, APC, APOE, CDK9, CEBPD, CITED2, CNKSR3, DNAJC2, EGF, IL6R, PPP1R12B, PTEN, PTK2B, PTPN6, SH2D3C, TRIM28, UGGT1, ZFPM2, ZNF548

Column: 427_2023_709_MOESM4_ESM.xlsx-SOX2_targets_enrichment-Unnamed_298
Caption: goal, we first performed enrichment analyses on the lists of the known targets of **4**  Supplemental data file 4. GO analyses of TFs KLF4, MITF, NR3C1, and SOX2. (XLSX 2673 kb)
Genes (22): APOB, ATP6V1B2, CDK8, CTSZ, DCAF13, DOCK2, DYNC1I2, FASLG, GALNT2, HNRNPA1, HSP90AA1, IMPACT, KRAS, KRTAP20-2, MKNK1, P4HB, PLA2G4A, RPS19, SEMA3A, SH3GL2, UACA, ZNF668

Column: 427_2023_709_MOESM4_ESM.xlsx-SOX2_targets_enrichment-Unnamed_299
Caption: goal, we first performed enrichment analyses on the lists of the known targets of **4**  Supplemental data file 4. GO analyses of TFs KLF4, MITF, NR3C1, and SOX2. (XLSX 2673 kb)
Genes (21): ADAM10, ARSD, AURKB, BLVRB, CERS6, CTSW, DOCK1, EPHA3, GALNT1, GBP3, IGF2BP1, LAMA4, MRPS35, PCCA, PIK3AP1, PPP2R1A, RGCC, RNF20, SUMO1, TFDP1, ZNF547

Column: 427_2023_709_MOESM4_ESM.xlsx-SOX2_targets_enrichment-Unnamed_300
Caption: goal, we first performed enrichment analyses on the lists of the known targets of **4**  Supplemental data file 4. GO analyses of TFs KLF4, MITF, NR3C1, and SOX2. (XLSX 2673 kb)
Genes (21): BCAR1, CDK6, DHDDS, DNAJC7, GNA13, HIP1R, ITGB3BP, LLGL1, NOP58, PCSK6, PIK3CA, PLA2G12B, POLR2E, PRCC, RIMKLB, RPS18, SATB1, SIN3B, SSB, TERF2IP, ZNF667

Column: 427_2023_709_MOESM4_ESM.xlsx-SOX2_targets_enrichment-Unnamed_301
Caption: goal, we first performed enrichment analyses on the lists of the known targets of **4**  Supplemental data file 4. GO analyses of TFs KLF4, MITF, NR3C1, and SOX2. (XLSX 2673 kb)
Genes (21): ACOX1, ADAM17, CNOT7, CTSS, DECR1, GPX1, LRIG1, LRP4, MAGOH, MRPS33, PARD6B, PFN2, PTPN2, SEC24B, SEMA4D, SRC, TFDP2, TNFRSF21, TPD52L1, ZNF529, ZNF546

Column: 427_2023_709_MOESM4_ESM.xlsx-SOX2_targets_enrichment-Unnamed_302
Caption: goal, we first performed enrichment analyses on the lists of the known targets of **4**  Supplemental data file 4. GO analyses of TFs KLF4, MITF, NR3C1, and SOX2. (XLSX 2673 kb)
Genes (20): ARL13B, BCL6, BLVRA, CCL2, CCNE2, CTDSP2, EPAS1, FEM1B, GGPS1, HMGCR, MOSPD2, MRPS31, MYO1E, PCK2, PTPN3, SCML2, SNRPD3, THRAP3, YAF2, ZNF665

Column: 427_2023_709_MOESM4_ESM.xlsx-SOX2_targets_enrichment-Unnamed_303
Caption: goal, we first performed enrichment analyses on the lists of the known targets of **4**  Supplemental data file 4. GO analyses of TFs KLF4, MITF, NR3C1, and SOX2. (XLSX 2673 kb)
Genes (21): ADD3, ATP6V1B1, CCNE1, CDK5, CHPF2, CTSA, DERL1, DNAJB9, GNRHR, KLK5, LBR, NICN1, NPFFR2, PCCB, RPL37A, RPS11, SH3BP1, TFPI, TRAT1, VPS45, ZNF302

Column: 427_2023_709_MOESM4_ESM.xlsx-SOX2_targets_enrichment-Unnamed_304
Caption: goal, we first performed enrichment analyses on the lists of the known targets of **4**  Supplemental data file 4. GO analyses of TFs KLF4, MITF, NR3C1, and SOX2. (XLSX 2673 kb)
Genes (21): AKT1S1, AMFR, BNIP3, CPNE8, CTSH, DNMT3A, DPEP1, FOLR2, MAPK1, NAPG, PIK3C3, PIK3R3, PPP1R15A, RFC5, RHEB, RPS10, SURF1, THBS2, TRA2B, UACA, ZNF664
